Paper: PMC8218728
Source: Rummagene, which extracts columns of genes from supplementary tables. Genes are given as human symbols even where the study used another organism, and not in the table's order.

Column: Table_1.xlsx-Table_S1-Unnamed_17
Caption: Click here for additional data file
Genes (222): ACOT11, ADAM8, ADAMTS14, ADGRG5, ADRB1, AFP, ANXA4, APEX1, APOBEC2, ARID3A, ARSB, ASF1B, ASPM, ATCAY, AUNIP, AURKB, BBS9, BCL2, BTLA, BUB1, BUB1B, C12orf75, C1QTNF6, C8orf44-SGK3, CA5B, CAPG, CARHSP1, CASS4, CATSPER2, CCNA2, CCNB1, CCNF, CCNO, CCR1, CCR7, CD244, CD81, CDC20B, CDC6, CDCA2, CDCA3, CDCA5, CDCA8, CDK1, CDKN2C, CENPF, CENPM, CERCAM, CHST2, CIP2A, CKAP2, CKS1B, CLEC12A, CLIP4, CLSPN, CMKLR1, COXFA4L3, CPA3, CRIP2, CRMP1, CRYBB1, CSF1, CX3CR1, DHRS3, DMWD, DOCK5, DPYSL3, DUSP14, E2F2, E2F7, E2F8, EFCAB6, EMP1, ENHO, EPHA8, ESCO2, EYA2, FABP5, FGL2, FOXF2, FOXM1, FRMD5, GARIN3, GEM, GIPC2, GNB4, GPATCH4, GPR183, GPRC5A, GPX8, GRB14, GSTM3, GZMA, GZMB, H1-5, H2AC8, HAVCR2, HIP1, HMGB2, HMMR, HPSE, HROB, ICA1, IL18RAP, INCENP, ITGA1, KCNK1, KIF15, KIF18B, KIF22, KIF4A, L1CAM, LAMC1, LAT2, LGALS1, LGALS3, LITAF, LMNA, LRR1, LYPD6B, MAP6, MAPK11, MATK, MCM10, MCUB, METRNL, METTL1, MIS18BP1, MISP3, MKI67, MLF1, MRGPRE, MS4A4A, MSC, MT1A, MT3, MTFR2, MUC20, MXD3, MYADM, MYBL2, MYC, NAPSA, NCAM1, NCAPG2, NCAPH, NEIL3, NQO2, NUF2, NUSAP1, OSBPL3, OSR2, OVOL2, PACSIN1, PALM, PBK, PCLAF, PGM2L1, PIM2, PLEKHF1, PPA1, PRC1, PYCARD, RAC3, RALGPS2, RAP1GAP2, RAP2A, RGCC, RGS10, RMDN1, RRP15, S100A11, S100A4, S100A8, SAMD3, SELENON, SELL, SERPINA3, SERPINB1, SGO1, SH3BP5, SKA1, SKIDA1, SLC43A3, SMIM24, SMTN, SOCS3, SPAG5, SPC24, SPC25, SPDL1, SPN, SPP1, SSBP2, ST6GALNAC6, ST8SIA1, STK32C, STMN1, STMN2, STYK1, SUOX, TACC3, TAOK1, TBC1D2, TCF19, TMEM151A, TNFRSF13C, TNFSF8, TOX, TPPP3, TPX2, TSPAN2, TSPAN32, TUBB3, UCHL1, ULBP3, USP18, VIM, YBX3, ZBTB32, ZFTA, ZSCAN12
